Gene lists read by software from the paper's tables and supplementary files (Rummagene). Names were converted to human gene symbols, whatever the organism studied; row order is not kept.

Genes (10): FOXM1 GABPA NFE2L2 ZNF217 MTF2 MITF NR1I2 MYB WT1 ESR1
Column: 41467_2025_64407_MOESM1_ESM.pdf-0-TF

Genes (2043): WNK2 RABGEF1 STX12 C1RL RRP9 CALR PPP1R15B PLCXD2 TES TIMM23 PTPN1 SPHK1 PPP2R2A HTR2B MRPL47 SRPRB SMIM15 NCF4 SLC23A2 ITGAM SNU13 LRRC8D GMPPB PI4K2A SP100 IGSF6 EML2 WSCD2 TIMM8B IPO4 UNC13D ELK3 PRICKLE1 NAP1L4 SLC4A11 NAP1L2 MRTO4 SPTLC2 MALT1 PSMD4 EPN2 AGRN MED29 PLBD2 TNFSF15 DDX56 NEU1 ZC3H12C KTN1 CLMP BLCAP STK3 BOLA2 ZSWIM7 PSMB3 RTN2 PPP1R13L SUMF2 SLC29A2 YIF1A SERF1A AHRR IFNAR2 RFFL ERP44 SPATA13 SSTR5 MRM3 ABCE1 ZNF281 PLPP3 KIF5B PROM1 BST1 ADHFE1 CHMP4B SLC6A19 RNF183 SPTY2D1 FABP7 C1GALT1C1 PTPRM SLX9 SMPDL3B RNF19B ORAI2 CYCS ITGAL AK4 MRPL55 CINP DGKH TLR3 SLC25A37 IFNAR1 DEPP1 RIOX2 PDE10A RIPK2 PARP10 LPCAT2 DENND3 NCF1 TGM2 ACBD3 CSNK2B IDO2 SAR1B TSPAN3 PPP2R1B F11R SIPA1L1 PSME4 GCLM TENT5A SLC25A25 GAPDH FPR2 FRMD4A CSF2RB NOP16 PPA1 ZBP1 CCDC134 LUZP1 MUS81 SEC61G NUS1 GPR84 TSPO CCNO TNIP3 SMIM3 SYK DST HSPA5 DHRS11 XKR8 ZBTB7B USB1 SNF8 POU5F2 TAP2 IST1 CCL8 ADAMDEC1 PSMB1 NDUFB1 SSR4 IL2RA MARCHF1 PNO1 SAA1 GTF2H3 ERMAP MAK16 AMN ATP6V0A2 TNFRSF14 ISCU CMKLR1 LRRC25 PSMA4 BASP1 SIN3B PHLDA1 GINM1 PSTPIP1 EREG GORASP2 CCL7 NXN CMTR1 MEA1 KLRK1 KRR1 MRPL35 CGREF1 NGB TRAF3IP2 PTGR1 IL18 CXCL1 TRIM13 BOC SYS1 SLC7A8 LGALS3BP KCMF1 SIGLEC12 SLC15A3 BST2 MTHFD1L RRBP1 UFSP1 MMP9 CYFIP1 JAK2 MMP8 MORC3 ZFAND3 NIP7 PID1 PTGS2 RNF149 PGD BEST1 UBQLN1 ME1 VMA12 MRPL22 PGAP2 PPP1R15A BCL6 MCOLN2 MRPL41 XPNPEP1 DNAJC25 PIEZO1 RRP15 MARCKSL1 FOSL1 EPHX2 TRIM46 A3GALT2 GRWD1 PTGES CYTH1 GBGT1 DDX54 COQ3 HSPA4 TMEM63B LETM1 CARMIL1 PTP4A3 RAB5C GALE TMEM184B PIH1D2 CSF3 PTGER4 STAT3 CFB ATP2A2 ACSL4 TRAF1 SLC38A12 IFNGR2 SDC4 SFXN5 ITPK1 RSAD2 PER2 TAF10 IKBKE SCIMP GNL2 TMEM167A SLFN12 SHISA5 ADSL RPH3A PNPT1 CIAPIN1 SEC13 WDR1 MATCAP1 HAX1 MISP ZSWIM4 THBS1 M6PR SOAT2 CHORDC1 PARP14 VAV1 SLC35B1 SURF4 PPP1R12B RALGPS1 MORF4L2 BAG3 EIF3B CACYBP DNAJC2 SLCO3A1 DDX60 ARF1 NECTIN2 SLC39A1 TUBB4A WDR49 SLC12A4 TMBIM6 PARP9 EID3 SMYD5 EPSTI1 TRAF2 GPR18 CHD7 ISG15 YKT6 COL9A3 TNFSF9 ATIC SNAPC1 PSMB8 UNC13A SLC31A1 HEATR1 BRD2 COMTD1 LENG1 IL12B PEF1 CLEC4A IL1R1 TAPBP HMGA1 ELOVL1 RNF121 ACVRL1 MCL1 POMP RBPMS FAM222B SLC20A1 SLC48A1 DNAJB11 SLC25A43 USP36 CD38 COMP DPH2 UPP1 SVBP ARL5C IGSF9 SEC23B MEFV SOD2 TRAFD1 NDEL1 ABCC1 PSMD1 CMIP RNF34 FIS1 ST3GAL5 HSPB1 NPC2 RAP1B SMURF1 DNAH2 TASL ACSS2 GFI1B RAD23B GIPR EIF4E TTC39C TXNRD1 TAF7 ADRM1 PLBD1 TOP1 FARSA MILR1 TMA16 SH3BP4 PPP1R3B PPIG RNGTT TMEM88 CAPZA2 ITLN1 JUNB FOXP4 COX10 CTU2 ABCA1 ARNT2 IFITM3 CCDC25 HAS1 DYNLL1 SERPINB8 TTC39B AMPD3 E2F4 CTSS MCEMP1 SLC22A4 MED21 LMAN1 PRDX6 STK38L DNAJC21 FCGR1A GTF3C6 EEF1AKMT4 ENPP4 GP6 HEG1 MRPS28 MRPL46 RAB5IF ZBTB32 IMPDH1 CTU1 NOP14 BBS12 TCOF1 ACSBG1 EXTL3 PPP3R1 RALB IL1B DNAJB2 FLVCR2 ALG3 CCDC154 TMEM86B CCT8 LRRC59 RABGGTA PAM16 KRI1 LCA5 LSM12 CABYR RHBDF2 UBE2J2 CPD LCP2 MLKL FUBP1 ZNF653 NOD1 PRMT6 PAMR1 GJA1 CISD3 HMOX1 LRMDA USP46 TMEM208 SPACA6 RAPGEF2 IPPK AKIRIN1 MVP ABI3 NFE2L1 JDP2 WDR75 PDCD5 GLIS3 PIWIL4 HERC6 COX19 SNX18 SRPRA TSR1 TMED5 CTRL SPTBN2 ARRB2 PPFIBP2 P2RX5 CLEC5A CRLF3 IL12A CSF3R SLIRP RND1 PRPF3 DERA SQSTM1 LOX FHAD1 MAG PPBP HDAC1 TENT4A NSUN2 PSEN1 APBA3 PARP12 MRPL20 NCF2 HCFC2 CD14 MAFF MRPL17 ST7 DDX21 UBA1 PPP1R11 GK XAF1 MITD1 MAX ARMCX4 PSMD8 PPP4R2 CHCHD1 TOR1A PSMD13 DOK3 CXCL13 STAT1 HSD17B7 POLR1G TOMM40 NQO1 SCARF1 NLE1 MOV10 FAF2 EPHA4 DNAJA1 SERP1 PSMD5 KIF1A ATRNL1 PDK3 DPF1 TRAF5 GNA15 SMAD7 PSMC6 ABT1 SLC7A11 POLR2L NDUFAB1 IL10 BTBD16 ADORA3 CCDC107 BAZ1A BCAP31 CORO1A TXN AGPAT4 GSAP SPRED3 N4BP1 GALK1 SASH1 IRGM SENP6 F3 RAB11FIP1 MED10 CLCF1 PHYH HK1 NMT1 LY6K UTP11 TDRD7 BLZF1 SGMS2 MS4A7 HEBP1 SPIC TTC19 MRPS22 TXNL1 RCOR2 JAG1 FTH1 RASSF1 PSMD3 RAB33A ELMO3 MOCS1 CXCL10 USP18 EDN1 RNF24 PFDN2 RHOG TASOR2 CDCP1 ADGRV1 HMGCR POMGNT1 TMEM11 FLRT2 TMSB4X MGRN1 SMC1B WFS1 NAMPT CABP4 ZNF593 ZNF800 USP16 TMEM39A ORC4 OLR1 ZCCHC10 EME2 PRDX5 MVD WDR46 VEGFC PECAM1 PPRC1 SAMD4B TGFBI ELOVL2 ANTXR1 EIF2AK2 LTA SP140 FOSL2 ITGA9 TRAPPC4 EED SLC16A3 SLC16A6 CFL1 MYD88 RPS10 ERO1A MYO1B HSPA1L TRIM29 LEFTY1 ATP6V1H INPP4B SLC7A6 NOD2 GPR141 ACBD4 TNF RARS1 NAB1 FAM162A SEPHS2 NAA25 FAM53C GBP5 SYN1 WDR54 SBNO2 PLOD3 BPIFC RBM19 CNPY3 HSPA1B CAV1 ATP5MC1 METTL16 ZNF112 ELOC HSH2D RNF128 FASTKD4 ETV6 LRCH1 FBXO22 SOX30 GTPBP6 AEN ASCC3 SEC24D LDHA IL23R PSMC5 SMOX P2RY2 PSMD2 RPN1 LCN2 NOL12 CSRNP1 PIN1 EVI2A EIF1AX TRPS1 NDUFAF5 C19orf38 ITPA TBL3 NPLOC4 ARV1 PFN1 BTBD19 IFIT2 CCDC63 LAYN TRUB2 GPR15 METTL22 SRC CRYZL1 MRPS18B ALKBH2 NDUFAF4 HCLS1 MDH2 SLC38A7 EBI3 IL13RA1 SLC7A2 IFIT3 TAP1 BNIP3 MAFG BOP1 UTP4 CD247 TRAPPC2 SCAMP1 SF3B6 MDN1 TLNRD1 RNF114 CEP83 STIP1 CERS3 SMAD1 TIPE3 CTSH LEMD2 FCER1G TREML2 MARCO DNER NDUFAF3 LCK SLC39A7 MYH9 SLAMF9 PIAS4 KLHL12 BRPF1 LSG1 SLC2A1 UCHL1 SECISBP2 GTPBP4 RADX BBIP1 EARS2 HID1 RAP1GAP2 CST7 PROCA1 LEKR1 ZNFX1 TRIM6 SEMA3C CSTB ANKRD37 NR4A3 HCAR2 GSR H3-3A ST3GAL1 PLEK ACTR2 CLEC6A TWF1 GCH1 KIF3C SLC13A3 MLX TUBA4A RSL24D1 CFAP53 TPI1 CAVIN4 TGIF1 SLC25A33 POFUT2 AMH MRPL39 HELZ2 METTL1 P2RY6 MTHFD2 TMEM198 VHL PSMB4 RBPJ IFFO2 SPCS2 RHOQ GBP4 ADORA2B BBLN PDPN SELL KCNC3 ITGA5 UQCRB CXCL5 AGPAT1 HIVEP2 RIOK2 SERPINB12 DEDD FCGR2B CEP85L DNAAF5 LYRM1 KDM6B ASB5 ADH7 SLC11A1 RAP2C RNF213 MMP14 CXCL9 SH2B2 ALG12 ADAM8 PBXIP1 CRLF2 IDNK ATP5MK CALR3 ORM1 RMDN3 RHOU PGM1 GNG12 CXCL2 NFKB2 NOLC1 DHX29 DAD1 PIM3 ARHGDIB COQ10B ATP6V1E1 ZCRB1 STYK1 VPS37B OASL HEXIM1 CLIP2 CD69 MRPL21 ACTB CALM3 EAF1 RPP38 FAM234B ABHD11 ASCL2 TUBB6 IL1RN CDH5 KCNA3 GPHA2 MRPL54 SYVN1 ACOD1 DAPK2 PSMA2 USPL1 UBE2F SPI1 RAPGEF5 TMEFF1 JARID2 RBM4 ALG9 NLRC5 FBL ZDHHC5 STARD5 TRIP4 ADAMTSL4 SRF P4HB MFSD6L SEC23IP CAMKK1 SLC6A13 EIF4EBP1 POR LIG4 SPRED2 PILRA WDFY1 STX8 VTA1 IER3 XBP1 FGL2 CTSL NFKBIE PNP CCR1 TMEM268 AATF HK3 HTR7 NUFIP1 ZNF513 MED28 SOCS1 ADORA2A ACYP2 NODAL NBAS SLC45A3 FGD3 SUSD2 DTX2 B4GALNT2 ISLR2 DBNL KLF7 VTI1A TLK2 NOC3L LST1 SLC22A12 SERPINB9 HSPA9 DTX3L AARS1 ITGA1 RPL36A CDYL2 RRP12 FNDC3A DCAF1 BIRC3 ABTB2 TNFAIP3 CELSR3 EIF2B1 PLSCR1 ITPKB RRP7A DDA1 MX1 PLA1A NT5C3A PRKCE CYRIB FFAR1 STIMATE DIMT1 SERPINB2 USP10 RASSF6 VAMP4 TNNT1 BTG3 COQ7 CCL2 ZNF609 FERMT3 MMADHC RNPEP TMEM39B UTP23 LY6S UFM1 UBLCP1 ALG2 NOMO1 IRAK1BP1 MTLN AP5B1 ACOT7 POLR1B VASP ID2 DPH6 SDAD1 CD22 ENDOG MPHOSPH10 SMN1 RPF2 SLAMF6 TARS1 TMEM33 ACP2 NCLN TMC3 MARCHF3 SAP30 USP25 ARL1 TARM1 MRPS10 GNL1 IFITM2 MTHFD2L KPNA4 MGST2 HCK TOR3A CIB1 IGSF8 ACVR1B ALG11 TNFRSF9 PRR15 SLAMF7 GSTT1 MMP25 ACY1 NOL11 CXCL16 TUT1 CRY1 PFKFB3 TRAF3 LRRC63 TIPARP PLAA NLRP3 GPR3 PWP2 AZI2 ADGRE1 PLEKHA6 ITM2C PLIN2 BLVRB BYSL PRMT1 TMEM171 GBA1 MTHFR HRH2 SETDB2 GAB1 CHCHD4 IL7 COA5 PDIA3 TMEM170B CHIC1 MNDA CHPF IGSF11 IFT22 HRC CTSC RAI14 SDE2 MIEF2 RANGRF ITGB2 CHCHD2 CFP CHSY1 TIMM17A RNF145 IER2 GLT8D2 ATP9A PRKCSH INPP5J CASZ1 JAGN1 OSM NDUFB9 RAVER2 PPP2R5B HIGD1A ZWINT MED27 FGR SLC4A7 PLCL2 MFAP3L TMEM221 REST LMO4 IFNB1 EDF1 USP42 KDM5B TNNC1 MSN COPS5 CACNG8 MYRF NOL9 SIGLEC1 SEM1 C5AR1 AGPAT5 ATG5 FBXL5 ENTR1 DUSP16 LIPE HSD17B12 IFI35 MRPL32 PKM SDF2L1 PDE7B NTPCR LYN OGFR EIF2S2 TOR1AIP1 HSP90AA1 GRINA ROBO2 DMXL2 YIPF5 ASS1 TRMT5 ZEB1 DCUN1D3 B3GNT2 SMIM40 GPR35 MMEL1 IL17RA TRAPPC14 DENND6B ARL9 TINCR DDX31 PNKP KDM7A YARS2 MCTS2 NAA15 TM2D1 ETF1 CASP4 NFKBIB RUVBL1 ESRRA GADD45B PLA2G5 ATG4D MTF1 SEC61B IL18BP MYBBP1A MRPL52 CD52 JMJD6 F2R SNRPD3 SLC7A7 GRAMD1A PPP1R14B AK2 CYP4F3 IRF7 PRKRIP1 UBE2O UBE2M CYBA ZBTB18 SP110 FAM241A SRXN1 CMPK2 GSDMD SLC39A4 CLEC4E UPK3B PLPPR4 HVCN1 MED23 NMI MYDGF SELENOT WARS1 RAB20 EGLN1 VEGFA RTN4R IP6K3 RPE LY9 TANK FBXO40 HK2 ANXA6 PGF SND1 SERPINI1 AFG2A ANKRD9 CDK7 PLAUR ITPRIP PPM1N SCFD1 PILRB SPPL2A IRF1 CHPF2 DOCK4 DMWD PRSS50 FDX2 CYC1 XYLT2 TMEM117 LPIN2 PRELID3B NME6 CLDND1 B4GALT5 PFDN6 RAD23A GYS1 PCDHGB2 LY6E BFAR ELOB RUNX3 ANKRD66 EIF5A PDIA6 EGLN3 TAGAP NRG4 ARHGAP27 LRRC4 CLN5 GBE1 FAM181B FBXO47 ELAVL1 GPI LLPH PSMC1 MS4A4A COPG1 MYO3B SRM PKP2 HILPDA CDH6 DRAM1 TMBIM1 C2 RELT SLC25A22 ANKS1A DAP3 HDLBP DTX4 CDC42SE1 PYHIN1 CCDC86 VAPA POLR1A KCTD1 SNX20 GGCT IGF2BP1 POLE4 HIF1A ADAR RIOK3 TSKU GPATCH4 LENG9 CA13 PGAM1 NPEPPS PGK1 PPP2R5A PPP1R3G ERRFI1 S100A11 LAD1 SLC17A8 CA2 MAJIN CCRL2 P4HA1 ICAM1 HSP90B1 SLC6A12 SLC31A2 MLLT6 GPBP1 ZNHIT1 PSMD12 IFRD1 IGF2BP2 SNRPA1 LINS1 TIMCC PSMB5 MGARP SELENOW DTWD1 KAT2A SERINC2 PSMD6 RRN3 ETHE1 PSMD11 SH3BP2 ATOSB PARP3 GNG8 AGFG1 TIGAR NT5E FBXL15 JUN SDC3 REP15 SMG8 SRFBP1 MICALL2 RAC2 CD82 CSDE1 TMEM42 DNAJC3 RASA2 TUBA1C ESD KRTCAP2 BAG1 MAP2K1 NOTCH4 RTCB ATF6B PLPP1 P4HA2 AFP SNX6 CEBPB F10 SACK1G CAMK2N1 MAP2K2 ALAS1 PRELID2 EIF2S1 PSMA3 SAA2 TGM1 ARG2 SERTAD1 EIF2B3 HTRA4 MPZL3 STARD3 ELL2 SLA2 SDC1 MSR1 SRP72 B3GALT6 TRMT61B EMC7 LYSMD1 RTN4RL2 CACNA1D ACSL5 GARIN1A CEACAM19 CCL3 TSR3 PTGIR NFIL3 UST CASP1 PAK1IP1 NEURL3 VCAN ZNF276 SRGN IL6 SMG5 LACC1 SMIM38 ZMYND15 SNX10 DUSP2 PSMC2 JRK CLPTM1L PRDM1 NKIRAS1 BCAR1 VPS9D1 CIAO2B TMEM219 GSTA3 RNF126 PRXL2B TAF9 MED6 SLC6A9 CRCP IL36G BATF PROKR1 POLR2C IFI44L PSMD7 NOC2L TNFRSF1B TXNDC11 COTL1 RELB DHX38 PIM1 TMEM258 NTNG2 LARP1 C3 CLPTM1 WNT6 CD274 RALA LTB4R NSFL1C APLP1 ZUP1 RLF C4B DUS2 OAS2 TGDS CEPT1 GLRX RALGDS TMEM119 HDC RCL1 ALPK2 NRXN2 SLC25A12 NOTCH1 DNMT3L ZDHHC6 UBTD1 PINX1 EZR KDR OSBPL3 AGTRAP TEX10 LRRC41 KMT5A FZD1 CH25H NFKBIZ TNFSF10 SOCS3 HYOU1 DERL2 GNGT2 SH3BP1 DOK7 MED7 ARF4 TBC1D9 SKIL PDXP PEX16 TTC21A POLR1E TDG PTK2 EPB41L3 GFPT1 PRRT1 TJP1 EMG1 SMG9 CEMIP2 PFDN4 PRDX1 HSD11B1 ILRUN DDX4 PSMB2 BRIX1 ARHGEF37 CHIC2 VANGL2 PDZD11 OAF HOMER1 SLC1A2 LIPC TPST1 RMC1 YRDC PDIA5 TSG101 TMEM201 EHD1 LDLR NDUFS4 TMCC3 NTMT1 SNX22 SLFN5 S100A8 PFKL MMP13 PSMC4 TIFA GPC1 ZC3H12A CD200 CACNA1G UQCC2 SET OSTC ODC1 SOX5 PDE4B TAPT1 SEMA4B AHR CRELD2 GLIPR2 CHMP2A PLA2G7 SEMA4A HSPE1 SEC22B PSMA5 CYP4V2 SAMHD1 LGALS9 GRK2 CLEC4D ASNS CD244 PROCR CBLN3 FITM2 GCNT2 AZIN2 ELP5 GYPC PRAG1 NR1H3 P2RY14 GPR31 REXO2 GDE1 SLAMF1 LTBR HGH1 CD302 GPR55 PSME1 SLPI PSMA1 MTMR7 GTF2E2 NLRC4 PSEN2 SPATA25 TLR1 SCO2 NOB1 AS3MT EMILIN2 CCL4 BUD31 MOCS2 TSPAN31 POP1 BSG DPY19L3 DHPS CAMP FHOD1 PLEKHG1 TIMM10 PSMA7 RASGRF1 GPR85 IFT57 POU3F1 MYH3 BTG1 TREM1 MAP10 PML PLTP JMJD4 NDUFA11 UBA5 CCT7 HSPA8 SEMA4C TMEM26 NOC4L PPAN ANP32A CREG2 IRAK3 IQCK GPAT3 TBCB TM2D2 MRPL38 PSMB7 UBE2Z DTNB CFAP251 UNC45A CHID1 SLC3A2 UBXN11 MTRR MKKS ADH5 PARP11 ARID5A SUSD6 SNRNP27 POMC CCT2 ORM2 WHAMM PSMD10 NKRF FPR1 FLRT3 ACTR3 LTV1 FTSJ3 DCAF13 TMSB10 PSMB6 HPX CALU NT5M WDR74 VDAC3 CAMTA2 RAMP3 ACTR10 NOCT GRHPR QPCTL TMEM128 GBP7 HDHD3 GPATCH3 RAB10 PRMT5 FCRLB EFHD2 LPAR1 H4C1 RWDD1 TULP3 FILIP1L PSMA6 PALLD MMP3 PLK3 CP SLAMF8 TNIP1 COXFA4L3 COX18 TXNDC2 TBC1D13 CCK RAB11A ZNF821 TCEA1 EIF6 ADAM32 VCP PRAF2 GGH PDCD1LG2 RWDD4 CCT6A UBASH3B ZFAND5 RNF135 POLR2G PIWIL2 GBP6 ADAMTS6 MIX23 EBNA1BP2 SPRY2 TNFRSF8 TNFAIP8 ATF4 RRS1 ETS2 TBL2 ARG1 TRPM2 IRAK2 PRKCB SPINT1 TLR2 NOL10 TRMT61A BCL3 BOLA3 DUSP5 IL27 HUNK PIK3R6 PTGES3 ZCCHC2 PTPN2 PIK3CB PDE6H AGPAT3 CFAP184 GRPEL1 EIF3G LRRK2 PPIB MANF NME1 TXNDC9 HEATR3 LZTFL1 PSMD14 IL15RA SUCO NRP2 CLEC2D ABCC4 RRAS SMAD6 TOR1B COQ2 SGK1 SRA1 GGTA1 FABP3 WDR43 MSANTD3 RNF31 FMNL2 ALDOA CYBB CCR9 GBP2 PGS1 CD47 ARMC7 TMED2 NDUFB6 TOR1AIP2 AOC2 SPRYD4 IL36R LGALS8 MIF MSL3B NOS2 PVR C21orf91 PRR36 TPM4 NIF3L1 PSME3 HACD3 RAB6A POLR3D DDX39A LRP10 APOLD1 LY75 NUCB2 CDC42EP2 MAGOHB GNA13 VMP1 RASGRP1 PUM3 DCAKD CFLAR COX5A LRRN4CL CFAP410 TMEM120B ZDHHC12 TATDN1 ALDH1B1 TRIB1 PDZD2 UBE2A PF4 PITPNC1 PSMB9 IFIT1 CLCN7 UBE2L6 PICALM SPHK2 CDKN1A AREG HMCN2 IL21R FAS KLC2 SLC12A5 PLEKHA3 PITPNM1 FAM114A1 RTP4 BATF2 USO1 ARRDC4 LANCL3 PDLIM7 SYT7 EIF4G2 STK40 IL1R2 RIGI CCL25 PLPP5 SMTNL2 FICD ENO1 B2M MPHOSPH6 NOL3 SLC36A1 SLC2A6 UBE2N CNN2 OSGIN2 CPEB2 INAFM2 DDX51 PELO CXCL3 DUSP4 RIC1 IL12RB1 COPZ1 MAPK11 TSLIG3B TAPBPL SEC61A1 RIMS3 HSPH1 PIK3AP1 ZNG1A GEM CCSER1 STRIP1 RPL24 ERP27 SLX4IP RPS19BP1 ACSL1 COPE BAK1 FBXL22 INHBA MCFD2 CPLX2 PSMB10 NCKAP5L MRPL1 SLC52A2 ABCG4 CCNJ PTPN12 SPSB4 ADM AIF1 PHOSPHO1 PIGW PREX1 ZC3HAV1 HP DOCK5 IL4R NFKBIA ITGB8 PPME1 AOAH NDUFS5 DOCK7 LIMD2 TAF12 SAMD9L VASH1 GPAT4 EMC4 TPST2 SELENOS GTF2H2 KBTBD7 CD72 IL2RG PAQR9 CCT3 HSPA1A HYAL3 LRPAP1 CNP IFI44 CCND3 KCTD12 CD40 SLA TMEM126A TATDN2 IFIH1 SLC11A2 DDX18 ALG1 TBX10 RBIS PHF11 UBA7 CCL5 GSTM2 TMEM63A CCDC88B MARCHF5 GSS PPFIA3 EMC6 ETNK1 ZSWIM6 IRF9 SCD5 BDH2 MYBPC3 ACP5 HSP90AB1 NUPR1 DRAXIN GNMT STX18 MCUB GTF2F1 CAPNS2 GPD2 EDEM2 TMEM134 TMBIM4 SSR2 OAS3 AP3M1 METAP1 ACP3 DAXX MYL12A MDM2 CD300E NOP2 TMED9 IL1A RAE1 MSRB1 KCNH4 SIPA1L2 SLC30A6 ZFP36 TREML4 PDIA4 RHBDD2 STX11 CDK2AP2 GTF2F2 DNAH17 STAT2 CTSZ SPSB1 FNDC1 DDX49 BCCIP SNRNP35 POLR1H ASB6 TMEM185B PIP5K1A EHBP1L1 PSTPIP2 AGPAT2 ESF1 PSMC3 ALDH3B1 ECSIT KDM4B UTP18 ANXA2 LIPH NHS CYBC1 ORAI1 YWHAG IBTK BCL2A1 SLC39A14 PIN4 EIF2B5 MET MGAT4A DHX58 DDX24 SEC31A KCNN3 SAMSN1 KCNG3 TIGD3 MT3 ISG20 UBE2K EEF1E1 CCDC71L BLTP3B CDC34 CASP8 PYGM POLM HMGXB3 HM13
Column: 41467_2025_64407_MOESM5_ESM.xlsx-gene_lists_oxi_red_byst_24h-Unnamed_1

Genes (2147): STIM2 IBTK IFT22 MLX AP5B1 GSR CEBPB HCK DAPK2 BTBD16 FAS LRMDA PLEKHA6 ABCA1 SLC16A3 PCGF3 BUD31 TIMM23 SLC26A9 LMO4 SMG8 ARV1 RIMS2 PSMA5 RPN1 FAM53C SEC61G CAMKK1 TXNDC11 TLNRD1 SDAD1 DPH2 SAMD15 PCNX1 ST7 FUBP1 NCF2 AHRR DACH1 LCP2 ARFGEF1 BCORL1 TUBB4A CINP RRP15 IFIT2 TALDO1 CHD7 TRAF2 SLC4A11 CD69 LYRM1 NFKB2 MARCO SPRING1 SNF8 HCAR2 ELOVL2 EIF2B4 VEGFA SP110 GJA1 ALKBH7 HIF1A RMP64 DDX49 KDM5C CNBP BATF2 SPRYD4 UTP23 MOK FDX2 CCDC88B UST SMURF1 COPZ1 PSMC6 GALK1 MCEMP1 GRWD1 DDX60 SLC11A2 GPATCH3 ZNF462 GPR35 CLMP UFM1 ALG3 MYO16 GP6 TGFBI DNAJB11 PSMD2 ZWINT CAV1 MRPS31 SIRT6 GPR68 POLR2G HTRA4 ADAM8 HCFC2 SRP72 SERPINB12 ASF1A SRXN1 ATP6V0C NOP14 MTRR NFIL3 CDKN2B FAM50A IQCK SLAMF1 PLAUR HILPDA RNF121 ORAI2 DTX4 IL10 CFAP251 IL21R NDUFAF5 SET SMYD5 PTRH1 FCGR2B MSRB1 KRR1 LRRFIP2 MARK4 MRPL32 UPP1 TRIM29 SIN3B SDC1 FBXO22 IPO4 SMG9 MCL1 HMCN2 SERINC2 MREG RWDD4 USP40 TMC3 RNF114 FAM20C NDUFAF3 IFI44L BYSL NDUFAB1 NDEL1 ACVRL1 TNFRSF9 H3-3A PLA2G7 PYGM CAMTA2 BOP1 HAX1 CTSH BLCAP RTN4RL2 RDH13 SPPL2A DUSP2 KPNA4 TMEM63A SLC6A8 SLC39A7 ZNF654 DAD1 ACOT7 NOMO1 ZNF281 NAA15 VMP1 STK38L HAPSTR1 OSGIN2 LRRK2 SLC2A1 GINM1 DACT2 TSKU CLDND1 ZUP1 PGK1 RANGRF SRC USP14 IL4R BPIFC KLRK1 GBGT1 TSPO ANKRD37 DNAJB2 ZDHHC18 SIRAL1 PSMB10 TMEM165 RIOK3 MAP4K3 PTPRE INTS8 MRPL38 CHORDC1 SLC25A12 SAP30 EIF2S2 SLC6A13 TIFA POLR3D EMG1 GLRX MAPKAPK2 TMEM33 RADX EIF4A1 SERPINI1 PFDN6 OAS2 FFAR2 SLC16A6 SLC25A29 DTX3L ELK3 DNAAF5 ATP5MK EIF2AK2 HEATR1 VAPA NIP7 SMAD7 DAXX RALGAPA1 ADAMDEC1 IL12B RAC2 PPP1R3G IL17RA PTGR1 SLC16A1 HSPA4 ACSL5 RUNX3 PSMA3 BAZ1A MLLT11 ARTN STARD3 PLXNA1 DRAXIN SAA2 CXCL13 LGALS3BP MKKS METTL6 SAA1 LGALS9 CD22 BEST1 WNT9A CTSZ UBASH3B SRGAP1 ACVR1B RPL24 PLA1A GK F11R NODAL UPK3B CTSK CADM4 MVP PRR36 ZSWIM7 NAMPT METAP1 ITPRIPL2 KCNA3 BCAP31 FASTKD4 VPS8 CLEC4E ZHX2 GPR31 NXN SKIL OAS3 SPATS2 SMCR8 RIGI PPAN REXO2 ACSL1 NAPEPLD CSTB KIF5B DDX10 CGREF1 PCID2 RNF34 CPD PARP12 SLFN5 TCP1 CIAO2B CISH FNDC3A ECPAS GPR84 GTF2B NR1H3 PSMB1 CAMK2N1 TRIM13 GPR85 RIOK2 SLC39A2 DOCK5 PPBP EPRS1 PAM16 P2RX5 MRPL15 FARSA TARM1 GSTM1 KLF7 PSMA6 CREB5 YWHAG EZR ZRANB2 WDR74 RBM7 ABR PLOD3 IFFO2 CDC42EP2 UBLCP1 HID1 HK3 TNIP1 TEX10 PSMD11 GIPR BTAF1 CYB5A PTAFR BATF FTH1 CD300LF MOCS2 BRIX1 PNP TNFRSF1B PHLPP1 IDNK FOXP4 CPNE2 IST1 PUS3 SLC3A2 SEC31A COA5 MTHFD2 DMXL2 APBA3 IRAK2 EID3 TBCB CPSF2 NFKBIZ SLCO3A1 CLEC7A E2F4 SLX9 SP140 CASP1 SRGN ABT1 PIK3CB RABGEF1 NEU1 SEC23B JDP2 FLAD1 PPP1R3B SEC13 SELENOW MRPL39 JRK USP10 CCNC LDLR SEC24D PELI1 ZNF672 EPSTI1 PLCL2 UBE2J1 NFKBIE SRA1 YKT6 TRIM56 GPAT3 TIMM8B VPS54 TFG SLCO4A1 THBS1 PEDS1 PSMD13 MAFF LRRC25 MRPL52 POLR1G GTF2E2 MMP12 PLPP1 NHS UQCRB LAD1 PPME1 PPFIA3 SMG5 SEC22B GPR55 PSMC2 ARFGAP3 LPAR1 HSD11B1 TSG101 RIMS3 RTN4R ZBTB35 HSPD1 TDRD7 FBXO47 MICALL2 ATOSB LRP11 TPST2 WSCD2 LSM14B FLVCR2 CA13 GCLM ITGB8 BLNK TUBA4A FASTKD1 ARL5A PRDX5 DCUN1D5 PSMA2 ADPRH TXNL1 TOMM40 RHBDD2 CRYZL1 JARID2 ABCF3 LIPH PGS1 IL1B PTGIR SPTBN4 BRPF1 AFF1 DOCK4 NBAS GTPBP6 TIGAR TAPT1 RPE ENO2 FYRD1 TULP3 FCF1 ADM SLC25A37 PIH1D2 PIWIL2 FAM181B ARF4 SEMA4C KMT5A AFG3L2 SLC25A33 PPP1R10 MIEF2 TLR2 IRF9 GPRC5A CIAPIN1 TMEM214 NHERF2 EIF2B1 TMEM170B LARP4 DNAH17 SAMD4B PHF11 IL18BP CYTH1 CCNJ CXCL10 ANXA4 AMN HK2 BASP1 KLHL12 RNF149 TIMMDC1 SNX10 CSF3 COX18 DPYS ITGB2 VASH1 NDUFS5 IL2RG RBPJ TREML2 RNF126 TGDS PPA1 CHPF2 PIP5K1A CALU GNL2 ACSBG1 OGDH PRSS50 PWP1 COPE ILRUN APBB2 SPRY2 PDIA6 MMP25 FCRLB PIK3AP1 RAB6A SDE2 SRM RALGDS CALR GSDMD NUPR1 PSMD3 MCFD2 VTI1A SMOX PPP1R14B PKM COL27A1 EIPR1 CHCHD4 PRPF3 NUS1 BTG3 PRDM1 BLTP3B FFAR1 BSG ETV6 PDZD2 PSMD10 TAPBP OSM PGAM1 S100A8 POFUT2 CDC34 RAB11FIP1 ITPRIP ARL1 NSFL1C PTPN1 PDE4B LIG4 MIF DBNL LTBR SCAMP1 KARS1 CD244 NRP2 DNTTIP2 PLK2 GBP6 TOR1B USB1 MST1R MCUB SLC38A7 GGPS1 CREG2 LARP1 CLCN7 ATG5 AGTRAP MFAP3L P2RY2 BNIP3 SSTR5 MRPL20 PITPNM1 XBP1 XRRA1 HRH2 GRIN2D SERF1A PRDX6 CEACAM19 GPR141 NOC2L CD274 IRF7 DTNB PSMD8 RMC1 FOXK2 FLRT2 ACOD1 MYOF CAMSAP1 GMPS PICALM TRNT1 CEP85L ARCN1 ZNF609 IGF2BP1 EIF6 PIWIL4 PLCB3 ALG2 RAP1B NOP2 RWDD1 SOCS1 UTP4 SPSB4 DHX38 GTF2H3 SRFBP1 STRIP1 PDE7B CNOT4 PER2 EEIG2 PSMD5 NPEPPS COXFA4L3 GSTM2 TIMCC PARP9 RHOB MAP2K1 LLPH CCL7 HMGCR TXNDC2 TBK1 GRINA HAS1 PSMC5 SLC20A1 ADORA2A PBXIP1 IFT57 DOCK7 NSUN2 SAXO4 USPL1 PGM1 ACVR1 RBPMS VCAN ZCRB1 KDM6B SLC7A6 IFIT1 DNAJC21 CHST11 MRPL46 TYMP AK2 KRI1 LSM12 PLIN2 RIOX2 HEG1 ACOT6 DUSP16 RNMT PPP1R11 SMN1 NOLC1 FARSB WDFY1 CHSY3 KTN1 ASS1 CXCL5 TATDN2 KCNC3 UBE2F TNFSF9 CUL5 TMEM268 SIPA1L1 PDLIM7 NLRP3 MARCHF1 PSTPIP2 PSEN1 SLIRP ESYT1 PSMB2 JMJD6 NAP1L2 ABCE1 MMADHC DNAJC25 SEC23IP ISG15 TRAF5 FASTK METTL16 TOR1AIP1 RNF19B NECTIN2 MRPS18B ADAMTSL5 USO1 TMEM126A PLBD1 FNDC1 GAPDH TRIM9 IL13RA1 NCKAP5L VPS37A CCSER1 UGP2 ARPIN MYBBP1A SEC61A1 STK40 RMDN3 IL23R DENND3 RAI14 PSPC1 DSTN SYNJ2 LRRC4 SIMC1 UBXN4 PLCD3 TMEM201 AARS1 ZFAND5 ATP6V0E1 PSMC1 PGAP2 IFIH1 CCL4 CD52 DRAM1 ESF1 NOC3L PFKFB3 H6PD ATP6V1G1 PARP3 PLD3 SPRYD7 RBIS ZFR PPFIA1 ZBP1 SAR1B ALG11 RARS1 DDX39A SNAPC1 HACD3 ENTR1 POLM PLBD2 PSMD7 TENT4B RAB33A DOK7 GADD45B C1RL PPP2R2A RAD23B HRC MMP8 BDH1 MED13 CHMP4B FASTKD2 DEPP1 CDCP1 TIMM17A GPBP1 PYHIN1 EARS2 DPH5 PTPN2 LY6S MDH2 TMED9 ENG SLC48A1 ZNF593 PSMD1 SLC9A4 NOL9 RALB SASH1 DTWD1 RNF225 UFSP1 UBB GAB1 CD24 ZNFX1 H3C2 EREG MUS81 NOC4L CD53 AREG SLC23A2 NUCB1 UBXN11 TNFSF10 CSNK2B ARHGEF37 PRKAR2B BOC TNFSF15 KPNA1 PPP2CA ICAM1 MEX3C OSTC CLEC4D PRAG1 MAJIN SRPRA UBR4 CFLAR TBX10 B3GNT2 EIF2S1 P4HA1 LTB4R DHPS MTF1 SOAT2 RHOU CNN2 BLVRB SETDB2 YRDC ZCCHC2 SAMSN1 RRP9 SIGLEC12 CRLF3 GBP2 PROM1 HOMER1 TMEM63B TMED2 PDPN BAG3 GTF2H2 POMC LITAF SLC30A9 PVR PTPRM SEMA4A COQ7 RIPK2 CELSR3 TSLIG3B EXOSC1 AP3M1 STK3 RALA ECSIT ATP6V0D1 NOTCH4 IL36R HTR2B SLC6A9 HSPA8 TRUB2 SPRED2 OVCA2 PML PRMT5 MMP9 CLEC2D SGMS2 FABP3 CYSTM1 RAB10 CACYBP CHAC2 CCK SSR2 NFKBIA SNX19 IL12RB1 UBE2A VEGFC TENT5A SLC39A1 USP18 FBXL5 SYVN1 HSPH1 DIAPH1 AHR SENP5 ARID5A EIF2B2 TTC21A OASL RNGTT DRG2 PSMD4 CSF2RB HSF2 GYPC LCN2 NOTCH1 FAM241A SLC31A1 ASNS MSANTD3 NAA25 GNA15 KLHDC10 WNK2 DTX2 RPH3A LRRC42 PIM3 VTA1 CASP8 JAGN1 MMP3 BTG1 NOL11 MKRN3 SLC12A4 LETM1 CLCF1 INSL6 EIF4E MOV10 CD302 TGM1 TMEM120B PLEK AKAP6 SUCO PRAF2 CEP83 PRRT1 TLR3 KREMEN1 MRPL21 TYW5 ZNF786 PROKR1 ZMYND15 BRD2 N4BP1 PRDX1 DDX56 PSME1 BLZF1 SLC4A7 LYSMD1 SPTY2D1 CACNA1D ARL8A ANKRD24 PTPN12 IMPDH1 FRMD4A NCK1 KBTBD7 WDR75 FPR1 PSMA1 TINCR SERPINB9 ZBTB7B TTC1 PLEKHM3 PRR15 LRRC63 SLC25A22 MAG MRGBP CYFIP1 WDR54 SLC41A2 GBP7 TMEM185B RAD23A CHCHD1 SLC30A6 ARHGAP28 KDM5B CD200 ZFAND2A SLC29A2 TRMT10C GLA NFE2L1 IL27 TARS1 SAMD9L ROBO2 FABP7 RASSF1 MIMS1 MED29 HEATR3 MMEL1 PLEKHA1 HM13 BAK1 TNFRSF8 STAT2 RASSF6 SEMA3C VANGL2 VCP USP25 HERC6 PSMB5 SLFN12 NLE1 ADRM1 CD40 DLAT PSMB6 LTV1 GHDC LRPAP1 UFD1 PILRB RHOQ SPSB1 TRMT61A TLK2 EML2 PIN4 PDE10A B4GALT5 ABCF2 RAF1 NUCB2 VPS37C ZNF827 ID2 PIR ZNF821 GPR15 SURF4 RPL7L1 NOP58 NLRC4 DNMT3L BDP1 RND1 MRPS10 DPH6 SETBP1 IFIT3 PPP2R5A ZBTB40 NOCT LLGL2 KCNH4 ADHFE1 ADH7 SCIMP ANAPC10 TSPAN31 RBMS1 MRPL41 FZD1 FAM222B HTR7 RCOR2 TRMT5 IGSF8 ZC3H12C MDM2 EGLN3 F3 XAF1 ACP5 FBXO38 SACK1G DCBLD2 RTP4 TMEFF1 AP3B1 ACTR10 ORM2 PPARD RNF217 TMSB10 STYK1 POLR2K GEM GTPBP4 SNCA SPACA6 ATP2A2 ME1 ALKBH2 KBTBD8 AGRN IFI35 A3GALT2 ATXN2 PARP10 CEMIP2 TREML4 TNF TNFAIP3 PNKP EXTL3 SNX18 SMIM15 CSRNP1 FMNL2 TLR6 IL1RN HUNK DNAJA1 RTN4IP1 AOAH GBA1 EGFR RASA2 MCTS2 TOP1 TUT1 MMP14 LRRN4CL UBA5 RPF1 CTU2 AGPAT2 BLTP3A SMC1B HIGD1A DCAF13 SCARF1 ATP7A MXD1 MYO3B STAT1 AFP GAA CDK7 EIF3G SLAMF8 CMIP PPP3R1 PNPT1 ABTB2 PSMB4 SH2B2 TAF9 EBNA1BP2 RNPEP TLR1 ATG4D MAFG WDR43 STAT3 CHIC2 ARRDC4 STIP1 CIB1 AGPAT4 CD63 OGFR ENPP4 IRGM GSE1 P3H1 PFDN4 NR4A3 CSNK1G3 DCAF1 IL15RA CDV3 PPP2R5B KRTCAP2 MPHOSPH10 PLEKHG1 GLIS3 POLR3E SPATA33 GNA13 MMP10 MRPL55 MRM3 RIBC1 ZDHHC5 SMIM26 UTP15 PSMD12 KCMF1 SLC15A3 HSPA1L EIF2B5 NCKAP1 ERP27 ADORA2B RTN2 ALDH1B1 ACP2 RNF213 STAC2 ORC4 WNT6 OLR1 DNAJA3 MLKL FTSJ3 RASGRF1 SLAMF7 ZCCHC4 CAMP MTX2 CEPT1 DHX58 SRP68 MVD NMT1 DHX29 NME6 PSMC3 CYCS ACSS2 CLPTM1L PWP2 ADAMTS7 TASOR2 PEF1 TXN GTF2F1 CHD1 PCDH7 HK1 ATP1B3 CA2 CASZ1 CTSS CCT8 CAVIN4 GPHA2 TXNRD1 IFITM3 UBA7 FITM2 ARID3A CACNG8 PSMC4 CUL2 POP1 GGCT BCL6 MAP3K5 BCL2A1 MTHFD2L PPP3CC MPZL3 APLP1 IFI44 TRPM2 PSME3 SLC52A2 MYO1B CRY1 EME2 FLRT3 TAPBPL COMP MRPL1 S100A11 PGD IL1R1 MYDGF MSR1 TMEM178A LZTFL1 GMPPB SEC61B MRTO4 DERA MLLT6 COL9A3 C3 PSMD14 TMEM219 TDG SRPRB EDNRB CSDE1 NOL12 PPP1R15A UNC45A RCL1 SCO2 PON3 SLC7A11 GZMM ARG2 SLAMF9 APPBP2 CD164 SLC2A6 LRRC8D ACSL4 TIPARP SLC41A1 LPP TMEM171 TRAF3 TIFAB RXYLT1 ZNF276 PPP1R12B TAX1BP1 THEM4 FAM124A TBC1D9 CDK17 UBE2L6 ATP6V0A2 PFKL IL1A MGAT4A SLC6A12 RNF11 ALDH3B1 BIRC3 RPF2 COPS5 CDKN1A PGF TTLL11 LAYN ZNHIT1 COL19A1 ATF4 MTPN TUBA1C HSPA9 EXOSC3 SERTAD1 TMA16 COPB1 LPCAT2 RNF183 TRPM4 ST13 APOLD1 TMED5 IQSEC1 NLN ZBTB18 GPAT4 IGF2BP2 PSMB3 GPATCH4 ANXA7 AKIRIN1 ATRNL1 PSMD6 TM2D1 ACBD3 CERS3 LEMD2 KLC2 POLR2C SEC16A MIEF1 ADAMTSL4 KIF1A CTRL RAB20 FICD POLE4 YME1L1 NIBAN2 GSTA4 MAEA LY6E PSMB8 ITGA5 LAP3 PTGS2 EIF2B3 PTGES ATP6V1H METTL1 M6PR EEF1AKMT4 RRS1 CCL8 STX8 SIPA1L2 HAPLN4 TRIP4 PLEC TGM2 CFB EDF1 ABCC5 C1GALT1C1 MITD1 SNX20 HVCN1 PPP1R13L PGAM5 TFR2 GSTA3 EPB41L4B GRPEL1 STX18 MIX23 STARD5 JMJD4 ADH5 TTC39C MRPS22 RIC1 TBL3 PDIA4 EIF4G2 HSPA5 HSPE1 FOSL2 CYBC1 CXCL16 UTP18 SLC25A43 BOLA2 MED23 SOX30 IFNGR2 KDR DDX24 FBXO40 ZSWIM4 IGSF6 ELOVL1 FPGT CYC1 CCT2 SH3BP4 CCR9 ALG12 ABCG4 LCK VHL LENG9 COQ10B EPHX2 SQSTM1 DPF2 MYD88 HSP90AB1 PIGW SMPDL3B NT5C3A VASP JAK2 LRP10 BST1 THOC5 MRPL35 ASB5 MORF4L2 ELAVL1 NDUFS4 UBA1 CLN5 POLR1E LUZP1 RABGGTA TRIM6 TSR1 UBAP1 WDR46 RFFL CRCP SLAMF6 CAV2 ARHGDIB TICAM1 SLC39A4 EIF4EBP1 RHOV CXCL1 BDH2 RAB3IP SVBP CST7 SLX4IP CDH5 AKR1A1 EIF3B AFG2A NOL8 NABP1 AK4 MAOA ALAS1 ASCC3 LINS1 TAF7 MARCHF3 FAM110C SNRNP27 CMTR1 STX11 CCDC25 ZNF653 SHISA5 ESD TRAF3IP2 SUSD2 TRAF1 DDX31 GRHPR PROCR SP100 GPR18 SLC9D1 CYBA DUSP8 BTBD19 TSR3 DNER PLA2G5 PUM3 RRP7A TOR1AIP2 CD38 ABCC1 UBXN8 TGIF1 KDM7A CCRL2 TTC9 LMAN1 USP42 CCT6A PSME4 SOWAHC SLC25A25 ABHD17C IL36G PI4K2B PRKCE DGKH ERCC8 TRIM46 TRPS1 DUSP4 MARCKSL1 ALPK2 SOS1 CCT3 SELENOS MRPL47 PLEKHA4 MEFV GPALPP1 SLC11A1 LANCL3 P4HB ANTXR1 YIPF5 ACP3 EHD1 CYB5R3 PLPP3 ALDOA MMP13 TRAPPC2 LRRC8C TMEM62 FAM162A PALLD CCNO ARG1 TCEA1 ACY1 DDX21 CDR2 GSS OSBPL3 GCNT2 TIPE3 AMPD3 CDYL2 WDR49 CHUK HYOU1 SUSD6 WHAMM RSAD2 TIMM10 MTERF3 GTF3C6 NAT14 COX19 LEKR1 SDF2L1 HYAL2 WFS1 ERMAP MS4A4A LOX EPN2 MTM1 ZC3H12A SOCS2 CD14 IER3 CASP4 GATA2 APOOL CRELD2 GNGT2 DDX54 XPNPEP1 PIEZO1 SPHK1 MDN1 USP46 EIF3D ZBTB21 PRR13 TUBB6 ATAD2B DCUN1D3 UQCRC2 PLK3 TLCD3A MET SLC28A2 ABI3 CMPK2 EAF1 HCLS1 MYH9 SMAD6 ZC3H15 IDO2 GTF2F2 GARIN1A ZNG1A PLPP5 ACYP2 CHMP2A RRBP1 NUFIP1 ZC3HAV1 LAT FAM78B CXCL2 HIPK2 NTNG2 PAMR1 KCNG3 POR BBLN PPM1N MNDA POLR1A EED CD320 SF3B6 HSPA4L TAP2 XKR8 FAM114A1 TXNDC9 QSOX2 EMC7 VAMP4 PRELID2 BCCIP CLEC5A RNF31 UBE2J2 GPR3 NOL10 COMTD1 LDHA AGPAT5 FPR2 AP3S1 PLCXD2 ETF1 SOX5 NLRC5 GBE1 NAB1 PNO1 RPS19BP1 POU3F1 CYP4V2 SPINT1 F10 NMI NPC2 SOCS3 DST GPD2 IGSF11 AKAP13 RRP8 ISG20 AEN POMP SLPI TPM4 CALR3 ANKRD66 TMEM184B SUMF2 MYRF HP MYO19 IL12A RRP12 GSPT1 SQOR CCDC86 B2M SYT7 MTHFR CXCL3 PLAA MCOLN2 ATF6B STXBP3 SACK1H MSL3B TRIP10 PARP11 SEMA4B SPATA13 UCHL1 PRMT6 TMBIM1 DDX18 GBP5 RELT IL7 INPP5J CS HGS ELL2 NDUFAF4 TMEM119 SOD2 BFAR GNG8 PELO SLC31A2 CHIC1 PLA2G4A ANKRD50 YIF1A HSH2D UBE2O AGFG1 IL7R NCLN MATCAP1 GNS CCL5 MGST2 KCNN3 LY9 CCDC154 MSN MED7 ATIC PI4K2A MOCS1 VCF1 PSMA4 HEATR6 PRKCB SLC39A14 TES CTU1 ESAM RAPGEF1 F2R ERO1A RHBDF2 NKRF SGK1 GNPNAT1 EDEM2 PTGES3 MICALL1 LIPC CPLX2 SRP54 MAP10 COPG1 ANKRD17 FLNB GLIPR2 CCL2 POLR1B EMC4 FCER1G CHPF SLC1A2 GLT8D2 PPRC1 MYBPC3 FCGR1A TMCC3 PPIG PROCA1 DNAJC2 IL1R2 B3GALT6 HMGXB3 NT5E TMEM39A PSEN2 LGALS8 COX10 NOL3 FGR PSMB7 ADAR AZI2 MORC3 NQO1 PDXP DPY19L3 GCH1 NOS2 TMEM208 PAK1IP1 TAF10 SLC45A3 PAG1 WSB2 CD86 RBM19 GGTA1 COPA GDE1 RBM28 CNDP2 CH25H MAK16 ZBTB32 RELB CCT7 VMA12 TMBIM4 AS3MT ERP44 GYS1 NIF3L1 VDAC3 MANF PPP4R2 TREM1 CCL3 ADSL PKP2 PF4 ST3GAL1 SNRNP35 LSG1 GORASP2 TMEM86B PARP14 NOD2 AGPAT1 IRAK1BP1 FOSL1 UBE2M SLA LRCH1 TMEM198 HMGA1 IRAK3 PDGFRL RASGRP1 OAF TAP1 SLC35B1 PSD4 CLIP2 PPFIBP2 EEF1E1 IL17RD POMGNT1 MT3 RBM27 DUS2 RAE1 CARMIL1 PRKCSH RPP38 PHOSPHO1 DYNLL1 TMEM11 NOB1 P4HA2 JAG1 COQ3 HELZ2 TMEM39B HSD17B12 C21orf91 CD44 ZNF800 DIMT1 MGST1 SLC22A4 FILIP1L FAF2 TENT4A WARS1 SYK COX5A HDHD3 IFNB1 SERPINB8 USP16 TTC19 LRRC41 BST2 SCFD1 NAT10 HDC HDLBP SLC6A19 KPNA6 ETS2 TMEM150A CAPNS2 UBE2K DNAJC1 B4GALNT2 DHX8 IRF8 TPI1 SLC7A2 USP36 ITGA1 DUSP5 INAFM2 SLC22A12 IFRD1 SERPINB2 PID1 CD72 LENG1 EDN1 CREG1 LURAP1 SLC7A8 HSPA1B UBE2N NPY PFKP HGH1 RLF DIO2 NDUFB1 MRPL45 TMEM170A PTGES2 EMB SLC36A1 SNX7 MRPL17 NFKBIB SNRPA1 SCYL1 GPC1 PRKRIP1 YIF1B ATP6V1E1 ADORA3 IL6 SUPT6H KICS2 GBP4 PPP1R15B HSP90AA1 UBQLN1 SPTLC2 ITPA ELP5 MALT1 TPST1 MAGOHB TRIB1 TATDN1 MGARP SMTNL2 SLC38A12 NRG4 CCR1 NMNAT1 GSAP RNF128 NIFK EPHA4 PHLDA1 INHBA SLC25A44 RAB11FIP4 NCF4 CLEC4A B3GALT2 NPLOC4 CTSL RRN3 PANX1 ENO1 ABHD3 PIM1 EGLN1 MX1 GFPT1 IKBKE CCDC137 NYAP1 CDK8 PRELID3B REST HIVEP2 NOP16 SMIM3 CABYR ORM1 CXCL9 ZFAND3 PTCH1 MTLN TMEM167A MTMR7 YARS2 DENR TNNC1 ZDHHC12 CYBB HSPA13 IFNAR2 LIG3 ARMCX4 LRRC59 GET3 RAMP3 GALNT6 KDM4B NUBP2 ESRRA CLEC6A AATF RHOC ALG9 KCTD1 GCA PSMA7 TANK RAPGEF2 GPR132 HMOX1 EIF1AX BCL3 HSPA1A TENT5C NKIRAS1 RUSC2 GNG12 FLYWCH1 ARNT2 ABCC4 ZEB1 SBNO2 IFNAR1 TTC39B PILRA FXR2 CDH6 ST7L CMKLR1 TOP1MT TOR3A PINX1 TTPAL TOR1A LY75 LMTK2
Column: 41467_2025_64407_MOESM5_ESM.xlsx-gene_lists_oxi_red_byst_24h-Unnamed_2

Paper: PMC12549822 (part 1 of 2)
